Paper: PMC4308930
Gene lists read by software from the paper's tables and supplementary files (Rummagene). Names were converted to human gene symbols, whatever the organism studied; row order is not kept.

Column: 40478_2014_179_MOESM1_ESM.docx-0-IGF-1_pathway_1
Genes (26): MAP4K5, SOS2, XBP1, JUN, EGR1, NR3C1, IGF1R, TIMP1, JUNB, INPPL1, GRB2, CASP9, BTK, SLC2A4, MAP2K4, RPS6KA2, PIK3R1, SOS1, FOS, IL6ST, RPS6KA3, PRKCQ, A2M, TNFSF10, MAP4K4, PFKL
